Paper: PMC2099484
Source: Rummagene, which extracts columns of genes from supplementary tables. Genes are given as human symbols even where the study used another organism, and not in the table's order.

Column: 1471-2105-8-S7-S16.nxml--Name
Caption: known oncogenes. For pancreatic cancer a list of miRNA targets included both kras and p5**3**  List of predicted targets that are known genes affected in Pancreatic CancerAKT1BCL2CCKBRCDK6CTSBCTSL2E2F1FASHGFHMGA1IL6KRASPLAURHOBTHOC1TOP1TP53
Genes (17): AKT1, BCL2, CCKBR, CDK6, CTSB, CTSV, E2F1, FAS, HGF, HMGA1, IL6, KRAS, PLAU, RHOB, THOC1, TOP1, TP53
